Paper: PMC8907295
Gene lists read by software from the paper's tables and supplementary files (Rummagene). Names were converted to human gene symbols, whatever the organism studied; row order is not kept.

Column: 41598_2022_Article_7790.nxml--Primer_ID
Caption: control (D-001810-01-05) and ON-TARGETplus SMARTpool siRNA reagent targeting human EPHA3 (L-003117-00-0005), EFNA5 (L-011649-00-0005), YAP1 (L-01**2**)  Sequences of non-targeting mock control and SMARTpool siRNA targeting human EPHA3, EFNA5, YAP1, and TEAD1 genesMOCK ControlEPHA3EFNA5YAP1TEAD1
Genes (21): EFNA3, EFNA1, EPHA5, EPHA8, EPHA6, EPHB2, EFNA2, EPHA2, EPHA1, EFNA5, EPHA7, EFNB3, EFNB2, EFNB1, EPHA3, EPHB4, EFNA4, EPHA4, EPHB6, EPHB1, EPHB3
